Paper: PMC5967887
Gene lists read by software from the paper's tables and supplementary files (Rummagene). Names were converted to human gene symbols, whatever the organism studied; row order is not kept.

Column: v1.xml-Table_1-Gene_of_Interest
Genes (55): BACH2, BATF, CBLB, CD40, CD58, CD6, CD86, CLEC16A, CLECL1, CXCR5, CYP24A1, CYP27B1, DKKL1, EOMES, EPS15L1, EVI5, GALC, HHEX, IL12A, IL12B, IL22RA2, IL2RA, IL7, IL7R, IRF8, KIF21B, MALT1, MAPK1, MERTK, MLANA, MMEL1, MPHOSPH9, MPV17L2, MYB, MYC, NFKB1, OLIG3, PLEK, PTGER4, RGS1, RPS6KB1, SCO2, SP140, STAT3, TAGAP, THEMIS, TMEM39A, TNFRSF1A, TNFRSF6B, TNFSF14, TNP2, TYK2, VCAM1, ZFP36L1, ZMIZ1
